Paper: PMC4251850 (part 4 of 5)
Source: Rummagene, which extracts columns of genes from supplementary tables. Genes are given as human symbols even where the study used another organism, and not in the table's order.

Column: 12953_2014_50_MOESM2_ESM.xlsx-5Paca44_EVbasedVP_EC_PANC_HPDEc-human_protGS_Exocarta_download_20062013; 12953_2014_50_MOESM2_ESM.xlsx-Tabelle1-human_protGS_Exocarta_download_20062013
Genes (473): A2M, A2ML1, ABCC1, ABI1, ACSL4, ACTA1, ACTB, ACTG1, ACTN1, ACTN4, ACTR3B, ADAM10, ADAM9, AGRN, AHCY, AKAP9, ALCAM, ALDH3B1, ALDOA, ALDOC, ALPP, ANP32B, ANXA1, ANXA11, ANXA2, ANXA3, ANXA5, APEH, APLP2, APOA1, APOA2, APOD, APP, ARF1, ARF3, ARF4, ARF5, ARHGAP1, ARHGDIB, ARRDC1, ATP1A1, ATP1B1, ATP2B1, ATP2B4, ATP6AP2, ATRN, AXL, AZGP1, B2M, BAIAP2, BCAM, BLMH, BSG, C11orf52, C3, CAD, CALM3, CALML3, CALR, CAND1, CASP14, CAV1, CCT6A, CD151, CD44, CD46, CD55, CD59, CD63, CD81, CD82, CD9, CDC42, CDH1, CFB, CFI, CFL1, CFTR, CHMP1A, CHMP1B, CHMP2A, CHMP4B, CIB1, CLDN1, CLDN3, CLDN4, CLEC11A, CLIC1, CLIC4, CLSTN1, CNP, COL3A1, COL6A1, CPNE3, CPNE5, CPNE8, CSF1, CST3, CST4, CTNNA1, CTNNB1, CTNND1, CTSA, CTSB, CTSC, CTSD, CYFIP1, CYSRT1, DAG1, DCD, DDB1, DDR1, DIP2B, DLG1, DNPEP, DSG2, DSP, DUT, ECE1, EEF1A1, EEF1A2, EEF2, EFNB1, EGFR, EHD1, EHD2, EHD3, EHD4, EIF4A1, ENO1, EPCAM, EPHA2, EPHB2, ERAP1, EZR, F11R, F3, FASN, FAT1, FDPS, FH, FKBP1A, FKBP4, FLG2, FTH1, FTL, FUCA1, FUCA2, FURIN, GAA, GAPDH, GAS6, GDI2, GIPC1, GLB1, GLUD1, GNAI2, GNAI3, GNAS, GNB1, GNB2, GNG12, GNG5, GNPDA1, GOLGA7, GOT1, GOT2, GPC1, GPI, GPRC5A, GRB2, GRHPR, GSN, GSR, GSTO1, GSTP1, H2AC4, H2AZ2, H2BC13, H2BC21, H3-4, H3C14, H4C4, HBA2, HBB, HLA-A, HLA-B, HLA-DQB1, HLA-DRA, HLA-DRB5, HP, HPRT1, HPX, HRNR, HSP90AA1, HSP90AB1, HSPA1A, HSPA4, HSPA5, HSPA8, HSPB1, HSPD1, HYOU1, IDH1, IFITM2, IGF2R, IGSF8, IPO5, ITGA2, ITGA3, ITGA6, ITGAV, ITGB1, ITGB4, ITGB5, JUP, KPNB1, KRAS, LACRT, LAMA3, LAMA5, LAMB1, LAMB2, LAMC1, LAMP1, LAMP2, LAP3, LCN1, LCN2, LDHA, LFNG, LGALS1, LGALS3, LGALS3BP, LIN7C, LMAN1, LRG1, LRP2, LRP6, LSR, LTF, LYZ, MAP4K4, MARCKS, MARCKSL1, MDH1, ME1, MEGF8, MIF, MPZL1, MPZL2, MSN, MUC1, MUC16, MVB12A, MVP, MYADM, MYO1C, NAGLU, NCKAP1, NCSTN, NEU1, NME1, NPEPPS, NRAS, NT5E, P4HB, PACSIN2, PACSIN3, PAFAH1B2, PARK7, PARP4, PCSK9, PDCD10, PDCD6, PDCD6IP, PDIA3, PDIA6, PEPD, PFAS, PFN1, PFN2, PGAM1, PGAM2, PGK1, PIP, PKM, PKP3, PLOD1, PLP2, PLSCR1, PLXNA1, PLXNB2, PODXL, PPIA, PPIB, PPME1, PPP1CC, PPP2R1A, PRCP, PRDX1, PRDX2, PRDX4, PRKCSH, PRKDC, PROM2, PSMA1, PSMA2, PSMA3, PSMA4, PSMA5, PSMA6, PSMA7, PSMB1, PSMB10, PSMB2, PSMB3, PSMB4, PSMB5, PSMB6, PSMB7, PSMB8, PSMB9, PSMD2, PTGFRN, PTPRF, PTPRJ, PTPRK, PTTG1IP, PTX3, QSOX1, RAB10, RAB11B, RAB14, RAB1A, RAB1B, RAB25, RAB2A, RAB34, RAB35, RAB5A, RAB5B, RAB5C, RAB7A, RAB8A, RAC1, RAC2, RALA, RALB, RAP1B, RAP2B, RAP2C, RDX, RHOA, RHOF, RP2, RPL10A, RPL11, RPL12, RPL23, RPL28, RPL30, RPL4, RPLP0, RPLP1, RPLP2, RPN1, RPS14, RPS16, RPS18, RPS3, RPS3A, RRAS, RSU1, S100A14, S100A16, S100A6, S100A8, S100A9, SAA4, SCARB1, SCGB2A1, SCRIB, SDC1, SDC4, SDCBP, SDCBP2, SERINC5, SERPINA5, SERPINB1, SERPINB3, SET, SFT2D2, SLC16A1, SLC16A3, SLC1A4, SLC1A5, SLC29A1, SLC2A1, SLC38A1, SLC38A2, SLC39A14, SLC3A2, SLC44A1, SLC44A2, SLC5A6, SLC7A5, SNAP23, SNX18, SNX33, SOD3, SORL1, SRC, SRGN, SRI, SSBP1, STX4, STXBP3, SUSD2, TACSTD2, TAGLN2, TALDO1, TARS1, TFRC, TGFBI, TGM2, TGM3, TIMP2, TKT, TLN1, TMBIM1, TOLLIP, TPM4, TRIP10, TSG101, TSN, TSPAN1, TSPAN14, TSPAN15, TSPAN3, TSPAN4, TSPAN6, TTYH3, TUBA1B, TUBA1C, TUBA4A, TUBB2B, TUBB6, TXN, UBA52, UBE2N, UGP2, VAMP8, VASN, VASP, VCAN, VCL, VCP, VPS13C, VPS28, VPS37B, VPS4B, VTN, WARS1, WASF2, WDR1, YES1, YWHAB, YWHAE, YWHAG, YWHAH, YWHAQ, YWHAZ

Column: 12953_2014_50_MOESM2_ESM.xlsx-6_Panc1_affi_crude_EVs_secr-ipigsgoasci_NGFN_gs_kurz_ed0310; 12953_2014_50_MOESM2_ESM.xlsx-6_Panc1_affi_crude_EVs_secr-GS_Panc1_or_HPDE_30µg
Genes (660): A2M, AARS1, ABCC1, ABCG2, ABHD10, ACLY, ACSL4, ACTA2, ACTB, ACTBL2, ACTG1, ACTN4, ACTR2, ACTR3, ADAM10, AGRN, AHCY, AHNAK, AKAP12, ALCAM, ALDOA, ALDOC, ANP32A, ANPEP, ANXA1, ANXA11, ANXA2, ANXA4, ANXA5, ANXA7, AP2A2, AP2B1, APEH, APLP2, APOA1, APOA2, APOD, APOE, APP, APRT, ARF1, ARF3, ARF4, ARF5, ARF6, ARHGDIA, ARL3, ARL6IP1, ARL8B, ASNS, ATIC, ATP1A1, ATP1B1, ATP2B1, ATP2B3, ATP2B4, ATP5F1B, ATP6AP2, ATRN, B2M, BAG2, BAIAP2, BANF1, BASP1, BCAM, BLMH, BLVRA, BROX, BSG, C3, CAB39, CAD, CALM2, CALR, CAND1, CAP1, CAPNS1, CAPZA1, CAPZB, CASP14, CAT, CAV1, CBX1, CCDC87, CCN1, CCN2, CCT2, CCT3, CCT4, CCT5, CCT6A, CCT7, CCT8, CD109, CD151, CD44, CD46, CD47, CD55, CD59, CD63, CD70, CD81, CD82, CD9, CD99, CD99L2, CDC42, CDC42SE2, CDCP1, CDK10, CDK3, CEP55, CFB, CFI, CFL1, CFL2, CHD2, CHMP1A, CHMP2A, CHMP4B, CHMP5, CHMP6, CIB1, CKB, CLDN1, CLDN3, CLDN4, CLDN6, CLEC11A, CLIC1, CLIC4, CLSTN1, CLTC, CLU, CNP, COL11A1, COL18A1, COL1A1, COL5A3, COL6A1, COPB1, CPNE3, CPNE8, CRABP2, CRIM1, CRIP1, CSE1L, CSF1, CSTA, CTHRC1, CTPS1, CTSA, CTSB, CTSD, CXADR, CYFIP1, CYRIB, CYSTM1, DAG1, DCD, DCTPP1, DDAH1, DDAH2, DDT, DIP2B, DIP2C, DKK1, DMD, DNAJA1, DNAJA2, DNAJC15, DNASE1L1, DSG1, DSP, DSTN, ECE1, ECH1, ECPAS, EEF1A1, EEF1A2, EEF1G, EEF2, EFHD2, EGFR, EHD1, EHD4, EIF3C, EIF3K, EIF4A2, EIF5A, EIF6, ENO1, ENO3, EPB41L2, EPCAM, EPHA2, EPHB2, ESD, EVA1B, EZR, F11R, F2RL1, FASN, FAT2, FAT4, FBLN1, FHDC1, FKBP1A, FKBP4, FLG, FLG2, FLNA, FLOT1, FMNL2, FSCN1, FTH1, FTL, G6PD, GANAB, GAPDH, GDI1, GDI2, GGH, GJC1, GLG1, GLO1, GLUD1, GNA11, GNA13, GNAI2, GNAI3, GNAS, GNB1, GNB2, GNB4, GNG10, GNG12, GNG5, GNPDA1, GOLGA7, GPI, GPRC5A, GPRC5C, GSN, GSTM3, GSTO1, GSTP1, H1-2, H1-3, H1-5, H2AC12, H2AC8, H2AJ, H2AZ2, H2BC21, H2BC5, H3C14, H4C2, HAPLN3, HBA2, HBB, HEG1, HEXB, HLA-A, HLA-B, HLA-C, HMGA1, HNRNPA1, HNRNPA2B1, HNRNPK, HNRNPU, HP, HPCAL1, HPRT1, HPX, HRAS, HSP90AA1, HSP90AB1, HSP90B1, HSPA1A, HSPA1B, HSPA4, HSPA5, HSPA8, HSPB1, HSPBP1, HSPD1, HSPG2, ICAM1, ICE1, IDH3G, IFITM3, IGF2R, IGL, IGSF8, IPO7, IQGAP1, ITGA2, ITGA3, ITGA5, ITGA6, ITGAV, ITGB1, ITGB3, ITGB5, JMJD1C, JUP, KATNIP, KPNB1, KRAS, L1CAM, LAMA4, LAMA5, LAMB1, LAMB2, LAMC1, LAMP1, LAMP2, LDHA, LDHB, LDLR, LGALS1, LGALS3BP, LGALS7, LIN7C, LNPEP, LOXL2, LRRC57, LSR, LTF, LXN, LYZ, MARCKS, MARCKSL1, MCAM, MDH1, MDH2, MDK, ME1, MEGF8, MFGE8, MIF, MITD1, MMP2, MOB1A, MPZL1, MRC2, MSN, MTPN, MVP, MYADM, MYH10, MYH9, MYL6, MYL6B, MYO1C, MYOF, NAGLU, NAPA, NECTIN2, NF2, NIBAN2, NID1, NME2, NPEPPS, NPM1, NRAS, NRG1, NRP1, NT5E, NTSR1, NUDT1, NUMA1, OCLN, OFD1, OLA1, OSTF1, P4HB, PACSIN3, PAFAH1B2, PAICS, PARK7, PCBP2, PDCD10, PDCD6, PDCD6IP, PDE4D, PDIA3, PEBP1, PEDS1-UBE2V1, PEF1, PERP, PEX1, PFAS, PFDN2, PFN1, PFN2, PGK1, PHLDA2, PKM, PLEKHB2, PLP2, PLSCR1, PLSCR3, PLXNA1, PLXNB2, PLXND1, POTEE, POTEF, PPA1, PPIA, PPIB, PPP1CA, PPP1CC, PPP1R14A, PPP2R1A, PRCP, PRDX1, PRDX2, PRDX4, PRDX5, PRDX6, PRICKLE3, PRMT1, PROCR, PRSS23, PSAP, PSAT1, PSMA1, PSMA2, PSMA3, PSMA4, PSMA5, PSMA6, PSMA7, PSMB1, PSMB2, PSMB3, PSMB4, PSMB5, PSMB6, PSMB7, PSMB9, PSMC3, PSMD11, PSMD3, PTBP1, PTGES3, PTK7, PTP4A2, PTPRA, PTPRJ, PTPRK, PTX3, PVR, PYGB, QSOX1, RAB10, RAB11A, RAB11B, RAB13, RAB14, RAB18, RAB1A, RAB1B, RAB22A, RAB23, RAB27B, RAB2A, RAB31, RAB34, RAB35, RAB5B, RAB5C, RAB6B, RAB7A, RAB8A, RAC1, RALA, RALB, RAN, RAP1A, RAP1B, RAP2A, RAP2B, RAP2C, RDX, RHEB, RHOA, RHOC, RHOG, RNH1, RP2, RPL10A, RPL11, RPL12, RPL23, RPL27A, RPL35A, RPL7, RPLP0, RPLP1, RPS10, RPS12, RPS13, RPS14, RPS16, RPS17, RPS18, RPS19, RPS20, RPS21, RPS25, RPS29, RPS3, RPS3A, RPS4X, RPS5, RPSA, RRAS, RRAS2, RTN3, RTN4, RUVBL1, RUVBL2, S100A10, S100A11, S100A4, S100A6, S100A8, S100A9, SAA4, SCAMP3, SCAMP4, SCARB1, SCRIB, SDC1, SDC4, SDCBP, SDK1, SEMA4B, SERINC1, SERPINB4, SERPINE1, SFRP1, SFT2D2, SH3BGRL3, SHROOM3, SLC12A7, SLC16A3, SLC1A5, SLC26A2, SLC29A1, SLC38A1, SLC38A2, SLC3A2, SLC44A1, SLC4A7, SLC52A2, SLC5A3, SLC6A6, SLC7A1, SLC7A5, SNAP23, SNTB2, SOD1, SOD3, SORL1, SPATA7, SPTBN2, SRP14, SRP9, SSBP1, STC2, STIM2, STOM, STX12, STX4, STX7, STXBP3, SUB1, SUSD2, SYNE1, SYNGR2, TAGLN2, TALDO1, TBR1, TCP1, TEX15, TFPI, TFRC, TGFBI, TGM3, THBS1, THBS3, THSD7A, TIMP1, TIMP2, TKT, TLN1, TM4SF1, TOLLIP, TOP1, TPBG, TPI1, TPM1, TRHDE, TRIM23, TRIM4, TSG101, TSN, TSPAN15, TSPAN4, TSPAN6, TSR1, TTLL3, TTN, TTYH3, TUBA1B, TUBA1C, TUBB, TUBB2A, TUBB4B, TXN, TXNDC17, TXNRD1, UAP1, UBA1, UBC, UBE2D2, UBE2M, UBE2N, UGP2, UTF1, VAMP3, VAMP7, VAMP8, VAPB, VAT1, VCAN, VCL, VCP, VIM, VPS28, VPS37B, VPS4B, VTN, VWA1, WDR1, XAGE1B, YES1, YKT6, YWHAB, YWHAE, YWHAG, YWHAH, YWHAQ, YWHAZ, ZFYVE27

Column: 12953_2014_50_MOESM2_ESM.xlsx-6_Panc1_affi_crude_EVs_secr-GS_lim
Genes (201): ACTB, ACTBL2, ACTC1, ACTG1, ACTR3, ADAM10, AGRN, AHCY, ANXA11, ANXA2, ANXA4, AP2A2, ARF1, ARF3, ARF4, ARF5, ARF6, ASNS, ATP1A1, ATP1A2, ATP5F1B, ATP6AP2, BAIAP2, BROX, BSG, CAD, CAND1, CCT2, CCT3, CCT4, CCT5, CCT6A, CCT7, CD44, CD46, CD55, CD81, CD9, CDC42, CFL1, CHMP4B, CLDN3, CLDN4, CLIC1, CLTC, CLU, COPB1, CYFIP1, DIP2B, DIP2C, EEF1A1, EEF1A2, EEF1G, EEF2, EGFR, EHD1, EHD4, EIF4A2, ENO1, ENO3, EPCAM, EPHA2, EPHB2, ESD, F11R, FASN, FAT1, FLOT1, FLOT2, GAPDH, GNA13, GNAI3, GNAS, GNB1, GNB2, GNB4, GOLGA7, GPRC5A, GSTP1, H2AC8, H2AJ, H4C16, HLA-A, HLA-B, HLA-C, HPCAL1, HRAS, HSP90AA1, HSP90AB1, HSPA1A, HSPA8, HSPD1, HSPG2, IFITM3, IGSF8, IQGAP1, ITGA2, ITGA3, ITGA6, ITGAV, ITGB1, KPNB1, KRAS, LAMA5, LDHA, LDHB, LGALS3BP, LIN7C, LRP4, LSR, MFGE8, MIF, MYADM, MYH10, MYH9, MYL6B, NCSTN, NRAS, PDCD6, PDCD6IP, PFN1, PGK1, PKM, PLEKHB2, PLSCR3, PLXNA1, PLXNB2, PPIA, PPP2R1A, PRDX2, PRSS23, PSMD11, PSMD3, PYGB, RAB10, RAB11A, RAB11B, RAB13, RAB14, RAB1A, RAB1B, RAB35, RAB5A, RAB5B, RAB5C, RAB7A, RAB8A, RAC1, RACK1, RALA, RALB, RAP1A, RAP1B, RAP2A, RAP2B, RAP2C, RHOA, RHOC, RHOG, RPL10A, RPL12, RPLP0, RPS16, RPS18, RPS27A, RPS3, RPS4X, RRAS, RRAS2, RUVBL2, SDCBP, SERINC1, SERINC5, SLC1A5, SLC29A1, SLC2A1, SLC44A1, TAGLN2, TCP1, TFRC, THBS1, TOLLIP, TSG101, TSPAN15, TSPAN6, TTYH3, TUBA1B, TUBA1C, TUBB, TUBB4B, UBA1, VCP, VPS28, VPS37B, WDR1, YWHAB, YWHAE, YWHAG, YWHAH, YWHAQ, YWHAZ

Column: 12953_2014_50_MOESM2_ESM.xlsx-9_Secretome_Paca44-gene_symbol
Genes (1103): A2M, A2ML1, AARS1, ABHD10, ACAT2, ACLY, ACOT2, ACOT7, ACP1, ACTB, ACTBL2, ACTG1, ACTL6A, ACTN1, ACTN4, ACTR1A, ACTR2, ACTR3, ACYP1, ADAM10, ADAM17, ADAM9, ADGRG6, ADH5, ADPRS, ADSL, ADSS2, AGRN, AHCY, AHSA1, AIMP1, AIMP2, AIP, AK1, AK2, AKR1A1, AKR1C3, ALCAM, ALDH1A3, ALDH3A1, ALDOA, ALDOC, AMIGO2, ANG, ANGPTL4, ANP32A, ANP32B, ANP32E, ANXA1, ANXA11, ANXA2, ANXA3, ANXA5, AP1B1, AP1S1, APEX1, API5, APLP2, APOC1, APOH, APP, AREG, ARF1, ARHGAP1, ARHGDIA, ARHGDIB, ARPC1B, ARPC2, ARPC3, ARPC5, ARPC5L, ARRDC1, ASAH1, ASNS, ATIC, ATP5F1B, ATP6AP1, ATP6AP2, ATRN, ATXN10, AXL, B2M, B3GALT6, B3GAT3, B3GNT2, B3GNT3, B4GALT1, B4GALT5, BANF1, BAX, BCAM, BCCIP, BID, BKGD, BLVRB, BMP1, BOLA2, BPNT1, BPNT2, BROX, BSG, BTD, BTF3, BTF3L4, BUB3, BZW2, C11orf68, C1QBP, C1R, C3, CA2, CAB39, CACHD1, CACYBP, CAD, CADM4, CALB2, CALR, CALU, CAND1, CANT1, CANX, CAPG, CAPN1, CAPNS1, CAPS, CAPZA1, CAPZA2, CARS1, CBX1, CBX3, CBX5, CCN1, CCN2, CCS, CCT2, CCT3, CCT4, CCT5, CCT6A, CCT7, CCT8, CD44, CD46, CD59, CD9, CDC37, CDCP1, CDH1, CDH3, CDK3, CDK6, CDON, CDV3, CELSR1, CFAP20, CFB, CFD, CFH, CFL1, CFL2, CFP, CHID1, CHORDC1, CHST11, CHST14, CIAO1, CKB, CLDN6, CLIC1, CLIC3, CLIC4, CLN5, CLSTN1, CLSTN3, CLTC, CLU, CMPK1, CNBP, CNDP2, CNOT12, CNPY2, COCH, COL12A1, COL18A1, COL6A1, COLGALT1, COMT, COPA, COPB2, COPE, COPG1, COPS2, COPS3, COPS4, COPS5, COPS8, COPZ1, CORO1C, COTL1, CPOX, CRABP2, CRIM1, CRK, CRKL, CRYZ, CS, CSE1L, CSF1, CSRP1, CST3, CST6, CSTB, CTHRC1, CTNNA1, CTSA, CTSB, CTSC, CTSD, CTSH, CTSL, CTSV, CTSZ, CXCL1, CXCL3, CYCS, CYFIP1, CYRIB, DAG1, DARS1, DBI, DBN1, DCBLD1, DCBLD2, DCPS, DCTD, DDAH1, DDAH2, DDB1, DDR1, DDT, DDX39A, DDX6, DENR, DERA, DET1, DFFA, DHFR, DHPS, DHX15, DKK1, DNAH6, DNAJA1, DNAJB11, DNAJC9, DNASE2, DNPEP, DPP3, DPYSL2, DRG1, DSC2, DSG2, DSTN, DTD1, DUSP23, DUSP3, DUT, DYNC1H1, DYNLL1, ECH1, ECI1, EDF1, EEF1A1, EEF1A2, EEF1B2, EEF1D, EEF1E1, EEF1G, EEF2, EFHD2, EFNA5, EFNB1, EGFR, EHD4, EIF1AY, EIF2A, EIF2S1, EIF2S3, EIF3B, EIF3E, EIF3F, EIF3G, EIF3I, EIF3J, EIF3K, EIF3L, EIF3M, EIF4A1, EIF4A2, EIF4A3, EIF4H, EIF5, EIF5A, EIF5A2, EIF6, ELAVL1, ELOC, ENO1, ENO3, ENOPH1, ENTPD6, EP300, EPCAM, EPDR1, EPHA1, EPHA2, EPHB2, EPRS1, ERAP1, ERH, ERO1A, ERP29, ERP44, ESD, ETF1, EXOSC2, EXOSC5, EXOSC7, EXT1, EXT2, EXTL2, EZR, F11, F11R, F7, FABP5, FAH, FAHD1, FAM20C, FAM3C, FASN, FASTKD4, FDPS, FEN1, FGD6, FGFBP1, FGFRL1, FH, FJX1, FKBP1A, FKBP2, FKBP3, FKBP4, FLNA, FLNB, FNTA, FRAS1, FREM2, FSCN1, FTH1, FUCA1, FUCA2, FURIN, FUT3, FUT8, G3BP1, GAA, GABARAPL2, GALC, GALNS, GALNT1, GALNT10, GALNT2, GALNT7, GANAB, GAPDH, GART, GAS6, GBA1, GCLC, GCLM, GCNT1, GDA, GDF15, GDI1, GDI2, GET3, GFUS, GGCT, GIPC1, GLB1, GLCE, GLG1, GLO1, GLOD4, GLRX3, GLUD1, GM2A, GMPS, GNAI2, GNB2, GNPDA1, GNPDA2, GNPNAT1, GNPTG, GNS, GOLM1, GOT1, GOT2, GPC1, GPC4, GPI, GPR78, GPRC5A, GRB2, GRN, GRPEL1, GSN, GSR, GSS, GSTO1, GSTP1, GSTT1, HAPLN1, HAPLN3, HARS1, HAT1, HBA2, HBB, HDGF, HEXA, HEXB, HIKESHI, HINT1, HLA-A, HLA-B, HLA-C, HLA-DRB1, HMBS, HMGA1, HMGB1, HMGB2, HMGB3, HMGCS1, HNRNPA1, HNRNPA2B1, HNRNPAB, HNRNPC, HNRNPD, HNRNPF, HNRNPH1, HNRNPK, HNRNPL, HNRNPR, HPRT1, HPX, HS3ST1, HSP90AA1, HSP90AB1, HSP90B1, HSPA1B, HSPA1L, HSPA4, HSPA5, HSPA8, HSPB1, HSPBP1, HSPD1, HSPE1, HSPG2, HSPH1, HTRA1, HUWE1, HYAL1, HYOU1, IDH1, IDI1, IDS, IFI30, IFITM2, IGF2, IGF2R, IGFBP1, IGFBP3, IGFBP4, IGFBP6, IGL, IL18, IL1RAP, ILF2, ILF3, IMPA1, INPP1, INS, IPO5, IPO7, IPO9, IQGAP1, ISG15, ISOC1, ISYNA1, ITGA3, ITGA6, ITGB1, ITGB4, ITM2B, JAG1, KARS1, KLK10, KLK11, KLK5, KLK6, KLK8, KPNA2, KPNA4, KPNB1, KRAS, KYAT3, LACTB2, LAMA3, LAMA5, LAMB1, LAMB2, LAMB3, LAMC1, LAMC2, LAMP1, LAP3, LASP1, LCN2, LDHA, LDLR, LFNG, LGALS1, LGALS3, LGALS3BP, LGMN, LIF, LIN7C, LIPA, LIPH, LMAN1, LMAN2, LMNA, LMNB1, LMNB2, LNPEP, LOXL4, LRG1, LRIG2, LRP5, LRRN1, LSM12, LSM2, LSR, LTA4H, LTBP1, LTBP2, LTBP3, LY6E, LY75, LYAR, LYPLA1, LYPLA2, LYZ, MAB21L4, MAGOHB, MAN1A1, MAN1B1, MAN2A1, MAN2B2, MANBA, MANF, MAPK1, MAPRE1, MAT2A, MAT2B, MATN2, MATN3, MBTPS1, MCM6, MDH1, MDH2, MDK, MEGF8, MESD, MET, METAP2, METRNL, MFAP5, MGAT1, MGAT5, MIA, MICA, MIF, MILR1, MINPP1, MIX23, MMP14, MMRN2, MRTO4, MSLN, MSN, MST1R, MTAP, MTHFD1, MTHFS, MTPN, MUC1, MUC16, MVD, MVP, MYDGF, MYG1, MYH9, MYL6B, MYO18A, MYO18B, MYOF, NAA10, NAA15, NACA, NAGA, NAGLU, NAMPT, NANS, NAP1L1, NAPRT, NARS1, NASP, NAXE, NDST1, NECTIN1, NECTIN2, NECTIN3, NECTIN4, NEO1, NEU1, NIBAN2, NID1, NIF3L1, NIT2, NME2, NOMO1, NOTCH1, NPC2, NPEPPS, NPM1, NRP1, NRP2, NSFL1C, NT5C2, NT5DC1, NT5E, NTN4, NUCB1, NUCB2, NUCLEOLIN, NUDC, NUDCD1, NUDCD2, NUDT1, NUDT2, NUDT21, NUDT3, NUDT5, NUP210, NUP37, NUTF2, NXN, OAF, OLA1, OSBP, OSMR, OSTF1, OTUB1, OVCA2, P4HB, PA2G4, PABPC1, PACSIN2, PAFAH1B1, PAICS, PAK2, PAM, PARK7, PCBP1, PCBP2, PCDH1, PCDH20, PCDH7, PCDH9, PCDHB2, PCID2, PCMT1, PCNA, PCOLCE2, PCSK5, PCSK9, PDAP1, PDCD10, PDCD6, PDCD6IP, PDE4D, PDGFA, PDGFB, PDIA3, PDIA4, PDIA6, PDXK, PDZD11, PEBP1, PEDS1-UBE2V1, PEPD, PFAS, PFDN2, PFN1, PFN2, PGD, PGK1, PGLS, PGM1, PGM2, PGP, PIN1, PIN4, PIR, PITPNB, PKM, PLA2G15, PLAU, PLAUR, PLEC, PLIN3, PLOD1, PLOD3, PLPBP, PLS1, PLS3, PLXNA1, PLXNB2, PLXND1, PMS2, PNPO, POC1B, PODXL, POLR2H, POTEE, PPA1, PPIA, PPIB, PPIC, PPIL3, PPP1CC, PPP1R7, PPP2CA, PPP2R1A, PPP2R2B, PPP3CA, PPP5C, PPP6C, PPP6R3, PPT1, PRCP, PRDX1, PRDX2, PRDX3, PRDX4, PRDX5, PRDX6, PRKACA, PRKACB, PRKAR1A, PRKCSH, PRKDC, PRMT1, PRNP, PROCR, PRPF19, PRRT1, PRSS22, PRSS23, PSAP, PSMA1, PSMA2, PSMA3, PSMA4, PSMA5, PSMA6, PSMA7, PSMB1, PSMB2, PSMB3, PSMB4, PSMB5, PSMB6, PSMB7, PSMB8, PSMB9, PSMC2, PSMC3, PSMC5, PSMC6, PSMD1, PSMD10, PSMD11, PSMD12, PSMD13, PSMD14, PSMD2, PSMD3, PSMD6, PSMD7, PSME1, PSME2, PSME3, PSPH, PTGES3, PTPA, PTPRF, PTPRJ, PTPRK, PTX3, PURA, PVR, PYGB, PYGM, QDPR, QNG1, QSOX1, QSOX2, RAB11B, RAB14, RAB1A, RAB2A, RAB2B, RAB5C, RAB7A, RAC2, RACK1, RAD23A, RAD23B, RALA, RAN, RAP1B, RARRES1, RARS1, RBBP4, RBBP7, RBM3, RBM8A, RBMX, RCC2, RCN1, RDX, REXO2, RHOA, RHOC, RIDA, RNASE4, RNASET2, RNH1, RNPC3, RNPEP, RO60, RPE, RPIA, RPL10A, RPL12, RPL22, RPL24, RPL30, RPL35A, RPL5, RPLP0, RPLP2, RPRD1B, RPS10, RPS11, RPS12, RPS13, RPS14, RPS15A, RPS16, RPS18, RPS19, RPS20, RPS21, RPS23, RPS28, RPS3, RPS3A, RPS5, RPS7, RPS8, RPSA, RPTN, RSU1, RTEL1, RUVBL1, RUVBL2, S100A11, S100A13, S100A16, S100A4, SCG2, SDC1, SDC4, SDCBP, SDF4, SEC13, SEC14L2, SEC22B, SEMA3A, SEMA3C, SEMA4B, SEMA4D, SEMA7A, SEPHS1, SEPTIN11, SERBP1, SERPINA5, SERPINB1, SERPINB5, SERPINB6, SERPINB9, SERPINE1, SERPINE2, SERPINH1, SERPINI1, SET, SEZ6L2, SF3B3, SF3B5, SF3B6, SFN, SGCE, SH3BGRL, SH3BGRL3, SIAE, SKIC8, SKP1, SLC2A1, SLC3A2, SLC7A5, SLITRK4, SLPI, SMC3, SMS, SND1, SNRNP200, SNRPD3, SNRPF, SNX20, SOD1, SOD3, SORD, SORL1, SORT1, SPINT1, SPINT2, SPTAN1, SPTBN1, SRGN, SRM, SRP14, SRP9, SRPX2, SRSF3, SRSF7, SSB, SSBP1, ST13, ST14, STAT3, STIP1, STMN1, STRAP, SUB1, SUMF1, SUMF2, SUPT16H, SUSD2, SYK, SYNCRIP, TACSTD2, TAF9, TAGLN2, TALDO1, TARS1, TARS3, TATDN1, TAX1BP3, TBCA, TBCB, TBL1XR1, TCEA1, TCP1, TFRC, TGFB1, TGFB2, TGFBI, TGFBR3, TGM2, THBS1, THOP1, TIGAR, TIMP1, TIMP2, TINAGL1, TKFC, TKT, TLN1, TMED10, TMEM132A, TMOD3, TMPO, TNFRSF21, TNFRSF6B, TNPO1, TOR1AIP2, TOR1B, TOR4A, TPI1, TPM3, TPM4, TPP1, TPP2, TPT1, TRIM25, TRIM28, TSN, TSPAN14, TTLL3, TUBA1B, TUBA1C, TUBA4A, TUBAL3, TUBB, TUBB4B, TWF1, TWSG1, TXN, TXNDC17, TXNDC5, TXNL1, TXNRD1, UAP1, UBA1, UBC, UBE2D2, UBE2I, UBE2K, UBE2N, UBE2V2, UBFD1, UBR4, UBXN1, UCHL3, UGGT1, UGP2, ULBP2, UROD, USP14, USP5, USP9X, UXS1, VAPB, VASN, VAT1, VBP1, VCAN, VCL, VCP, VEGFA, VLDLR, VPS26A, VPS28, VPS29, VPS35, VPS37B, VTA1, VTN, VWA1, WARS1, WDR1, WDR12, WDR5, WDR77, XPO1, XPOT, XRCC5, XRCC6, XYLT1, XYLT2, YARS1, YBX1, YWHAB, YWHAE, YWHAG, YWHAH, YWHAQ, YWHAZ

Column: 12953_2014_50_MOESM2_ESM.xlsx-9_Secretome_Paca44-gs
Genes (1065): A2M, A2ML1, AARS1, ABHD10, ACAT2, ACLY, ACOT2, ACOT7, ACP1, ACTB, ACTBL2, ACTG1, ACTL6A, ACTN1, ACTN4, ACTR2, ACTR3, ACYP1, ADAM10, ADAM17, ADAM9, ADGRG6, ADH5, ADPRS, ADSL, ADSS2, AGRN, AHCY, AHSA1, AIMP1, AIMP2, AIP, AK1, AK2, AKR1A1, AKR1C3, ALCAM, ALDH1A3, ALDH3A1, ALDOA, ALDOC, AMIGO2, ANG, ANGPTL4, ANP32A, ANP32B, ANP32E, ANXA1, ANXA11, ANXA2, ANXA3, ANXA5, AP1B1, AP1S1, APEX1, API5, APLP2, APOC1, APP, ARF1, ARHGAP1, ARHGDIA, ARHGDIB, ARPC1B, ARPC2, ARPC3, ARPC5, ARPC5L, ARRDC1, ASAH1, ASNS, ATIC, ATP5F1B, ATP6AP1, ATP6AP2, ATRN, ATXN10, AXL, B2M, B3GALT6, B3GAT3, B3GNT2, B3GNT3, B4GALT1, B4GALT5, BANF1, BAX, BCAM, BCCIP, BID, BKGD, BMP1, BPNT1, BPNT2, BROX, BSG, BTD, BTF3, BTF3L4, BUB3, BZW2, C11orf68, C1QBP, C1R, C3, CA2, CAB39, CACHD1, CACYBP, CAD, CADM4, CALB2, CALR, CALU, CAND1, CANT1, CANX, CAPG, CAPN1, CAPNS1, CAPZA1, CAPZA2, CARS1, CBX1, CBX5, CCN1, CCN2, CCS, CCT2, CCT3, CCT4, CCT5, CCT6A, CCT7, CCT8, CD44, CD46, CD59, CD9, CDC37, CDCP1, CDH1, CDH3, CDK3, CDK6, CDON, CDV3, CELSR1, CFAP20, CFB, CFD, CFH, CFL1, CFL2, CFP, CHID1, CHORDC1, CHST11, CHST14, CIAO1, CKB, CLDN6, CLIC1, CLIC3, CLIC4, CLN5, CLSTN1, CLSTN3, CLTC, CLU, CMPK1, CNBP, CNDP2, CNOT12, CNPY2, COCH, COL12A1, COL18A1, COL6A1, COLGALT1, COMT, COPA, COPB2, COPE, COPG1, COPS2, COPS3, COPS4, COPS5, COPS8, COPZ1, CORO1C, COTL1, CPOX, CRABP2, CRIM1, CRK, CRKL, CRYZ, CS, CSE1L, CSF1, CSRP1, CST3, CST6, CSTB, CTHRC1, CTNNA1, CTSA, CTSB, CTSC, CTSD, CTSH, CTSL, CTSV, CTSZ, CXCL1, CXCL3, CYCS, CYFIP1, CYRIB, DAG1, DARS1, DBI, DBN1, DCBLD1, DCBLD2, DCPS, DCTD, DDAH1, DDAH2, DDB1, DDR1, DDT, DDX39A, DDX6, DENR, DERA, DET1, DFFA, DHFR, DHPS, DHX15, DKK1, DNAJA1, DNAJB11, DNAJC9, DNASE2, DNPEP, DPYSL2, DRG1, DSC2, DSG2, DSTN, DTD1, DUSP23, DUSP3, DUT, DYNC1H1, DYNLL1, ECH1, ECI1, EDF1, EEF1A1, EEF1A2, EEF1B2, EEF1D, EEF1E1, EEF1G, EEF2, EFHD2, EFNA5, EFNB1, EGFR, EHD4, EIF1AY, EIF2A, EIF2S1, EIF2S3, EIF3B, EIF3E, EIF3F, EIF3G, EIF3I, EIF3J, EIF3K, EIF3L, EIF3M, EIF4A1, EIF4A2, EIF4A3, EIF4H, EIF5, EIF5A, EIF5A2, EIF6, ELAVL1, ELOC, ENO1, ENO3, ENOPH1, ENTPD6, EP300, EPCAM, EPDR1, EPHA1, EPHA2, EPHB2, EPRS1, ERAP1, ERH, ERO1A, ERP29, ERP44, ESD, ETF1, EXOSC2, EXOSC5, EXOSC7, EXT1, EXT2, EXTL2, EZR, F11, F11R, F7, FAH, FAHD1, FAM20C, FAM3C, FASN, FASTKD4, FAT1, FDPS, FEN1, FGD6, FGFBP1, FGFRL1, FH, FJX1, FKBP1A, FKBP2, FKBP3, FKBP4, FLNA, FLNB, FNTA, FRAS1, FREM2, FSCN1, FTH1, FUCA1, FUCA2, FURIN, FUT3, FUT8, G3BP1, GAA, GABARAPL2, GALC, GALNS, GALNT1, GALNT10, GALNT2, GALNT7, GANAB, GAPDH, GART, GAS6, GBA1, GCLC, GCLM, GCNT1, GDA, GDF15, GDI2, GET3, GFUS, GGCT, GIPC1, GLB1, GLCE, GLG1, GLO1, GLOD4, GLRX3, GLUD1, GM2A, GMPS, GNAI2, GNB2, GNPDA1, GNPDA2, GNPNAT1, GNPTG, GNS, GOLM1, GOT1, GOT2, GPC1, GPC4, GPR78, GPRC5A, GRB2, GRN, GSN, GSR, GSS, GSTO1, GSTP1, GSTT1, HAPLN1, HAPLN3, HAT1, HBB, HDGF, HEXA, HEXB, HIKESHI, HINT1, HLA-A, HLA-B, HLA-C, HMBS, HMGA1, HMGB1, HMGB2, HMGB3, HMGCS1, HNRNPA1, HNRNPA2B1, HNRNPAB, HNRNPC, HNRNPD, HNRNPF, HNRNPH1, HNRNPK, HNRNPL, HNRNPR, HPRT1, HPX, HS3ST1, HSP90AA1, HSP90AB1, HSP90B1, HSPA1L, HSPA4, HSPA5, HSPA8, HSPB1, HSPBP1, HSPD1, HSPE1, HSPG2, HSPH1, HTRA1, HUWE1, HYAL1, HYOU1, IDH1, IDI1, IDS, IFI30, IFITM2, IGF2, IGF2R, IGFBP1, IGFBP3, IGFBP4, IGFBP6, IGL, IL18, IL1RAP, ILF2, ILF3, IMPA1, INPP1, INS, IPO5, IPO7, IPO9, IQGAP1, ISG15, ISOC1, ISYNA1, ITGA3, ITGA6, ITGB1, ITGB4, ITM2B, JAG1, KARS1, KLK10, KLK11, KLK5, KLK6, KLK8, KPNA2, KPNA4, KPNB1, KRAS, KYAT3, LACTB2, LAMA3, LAMA5, LAMB1, LAMB2, LAMB3, LAMC1, LAMC2, LAP3, LASP1, LCN2, LDHA, LFNG, LGALS1, LGALS3, LGALS3BP, LGMN, LIF, LIN7C, LIPA, LIPH, LMAN1, LMAN2, LMNA, LMNB1, LMNB2, LNPEP, LOXL4, LRG1, LRIG2, LRP5, LRRN1, LSM12, LSM2, LSR, LTA4H, LTBP1, LTBP2, LTBP3, LY6E, LY75, LYAR, LYPLA1, LYPLA2, LYZ, MAB21L4, MAGOHB, MAN1A1, MAN1B1, MAN2A1, MAN2B2, MANBA, MANF, MAPK1, MAT2A, MAT2B, MATN2, MBTPS1, MCM6, MDH1, MDH2, MDK, MEGF8, MESD, MET, METAP2, METRNL, MFAP5, MGAT1, MGAT5, MIA, MICA, MILR1, MINPP1, MIX23, MMP14, MMRN2, MRTO4, MSLN, MSN, MST1R, MTAP, MTHFD1, MTHFS, MUC1, MUC16, MVD, MVP, MYDGF, MYG1, MYH9, MYL6B, MYO18A, MYO18B, MYOF, NAA10, NAA15, NACA, NAGA, NAGLU, NAMPT, NANS, NAP1L1, NAPRT, NARS1, NASP, NAXE, NDST1, NECTIN1, NECTIN2, NECTIN3, NECTIN4, NEO1, NEU1, NIBAN2, NID1, NIF3L1, NIT2, NME2, NOTCH1, NPC2, NPEPPS, NPM1, NRP1, NRP2, NSFL1C, NT5C2, NT5DC1, NT5E, NTN4, NUCB1, NUCB2, NUCLEOLIN, NUDC, NUDCD1, NUDCD2, NUDT1, NUDT2, NUDT21, NUDT3, NUDT5, NUP210, NUP37, NUTF2, NXN, OAF, OLA1, OSBP, OSMR, OSTF1, OTUB1, OVCA2, P4HB, PA2G4, PABPC1, PACSIN2, PAFAH1B1, PAICS, PAK2, PAM, PARK7, PCBP1, PCBP2, PCDH1, PCDH20, PCDH7, PCDH9, PCDHB2, PCID2, PCMT1, PCNA, PCOLCE2, PCSK5, PCSK9, PDAP1, PDCD10, PDCD6, PDCD6IP, PDE4D, PDGFA, PDGFB, PDIA3, PDIA4, PDIA6, PDXK, PDZD11, PEBP1, PEPD, PFAS, PFDN2, PFN1, PFN2, PGD, PGK1, PGLS, PGM1, PGM2, PGP, PIN1, PIN4, PIR, PITPNB, PKM, PLA2G15, PLAU, PLAUR, PLEC, PLIN3, PLOD1, PLOD3, PLPBP, PLS1, PLS3, PLXNA1, PLXNB2, PLXND1, PMS2, PNPO, PODXL, POLR2H, POTEE, PPA1, PPIA, PPIB, PPIC, PPP1CC, PPP1R7, PPP2CA, PPP2R1A, PPP2R2B, PPP3CA, PPP5C, PPP6C, PPT1, PRCP, PRDX1, PRDX3, PRDX4, PRDX5, PRDX6, PRKACA, PRKACB, PRKAR1A, PRKCSH, PRKDC, PRMT1, PRNP, PROCR, PRPF19, PRRT1, PRSS22, PRSS23, PSAP, PSMA1, PSMA2, PSMA3, PSMA4, PSMA5, PSMA6, PSMA7, PSMB1, PSMB2, PSMB3, PSMB4, PSMB5, PSMB6, PSMB7, PSMB8, PSMB9, PSMC2, PSMC3, PSMC5, PSMC6, PSMD1, PSMD10, PSMD11, PSMD12, PSMD13, PSMD14, PSMD2, PSMD3, PSMD6, PSMD7, PSME1, PSME2, PSME3, PSPH, PTGES3, PTPA, PTPRF, PTPRJ, PTPRK, PTX3, PURA, PVR, PYGB, PYGM, QDPR, QNG1, QSOX1, QSOX2, RAB11B, RAB14, RAB1A, RAB2A, RAB2B, RAB5C, RAB7A, RAC2, RACK1, RAD23A, RAD23B, RALA, RAN, RAP1B, RARRES1, RARS1, RBBP4, RBBP7, RBM3, RBM8A, RBMX, RCC2, RCN1, RDX, REXO2, RHOA, RHOC, RIDA, RNASE4, RNH1, RNPEP, RO60, RPE, RPIA, RPL10A, RPL12, RPL22, RPL24, RPL30, RPL35A, RPL5, RPLP0, RPLP2, RPRD1B, RPS10, RPS11, RPS12, RPS13, RPS14, RPS15A, RPS16, RPS19, RPS20, RPS21, RPS23, RPS3, RPS3A, RPS5, RPS7, RPS8, RPSA, RPTN, RSU1, RTEL1, RUVBL1, RUVBL2, S100A11, S100A13, S100A16, S100A4, SCG2, SDC1, SDC4, SDF4, SEC13, SEC14L2, SEC22B, SEMA3A, SEMA3C, SEMA4B, SEMA4D, SEMA7A, SEPHS1, SEPTIN11, SERBP1, SERPINA5, SERPINB1, SERPINB5, SERPINB6, SERPINB9, SERPINE1, SERPINE2, SERPINH1, SERPINI1, SET, SEZ6L2, SF3B3, SF3B5, SF3B6, SFN, SGCE, SH3BGRL, SH3BGRL3, SIAE, SKIC8, SKP1, SLC2A1, SLC7A5, SLITRK4, SLPI, SMC3, SMS, SND1, SNRNP200, SNRPD3, SNRPF, SNX20, SOD1, SOD3, SORD, SORL1, SORT1, SPINT1, SPINT2, SPTAN1, SPTBN1, SRGN, SRM, SRP14, SRP9, SRPX2, SRSF3, SRSF7, SSB, SSBP1, ST13, ST14, STAT3, STIP1, STMN1, STRAP, SUB1, SUMF1, SUMF2, SUPT16H, SUSD2, SYK, SYNCRIP, TACSTD2, TAF9, TAGLN2, TALDO1, TARS1, TARS3, TATDN1, TAX1BP3, TBCA, TBCB, TBL1XR1, TCEA1, TCP1, TFRC, TGFB1, TGFB2, TGFBI, TGFBR3, TGM2, THBS1, THOP1, TIGAR, TIMP1, TIMP2, TINAGL1, TKFC, TKT, TLN1, TMED10, TMEM132A, TMOD3, TMPO, TNFRSF21, TNPO1, TOR1AIP2, TOR1B, TOR4A, TPI1, TPM3, TPM4, TPP1, TPP2, TPT1, TRIM25, TRIM28, TSN, TSPAN14, TTLL3, TUBA1B, TUBA1C, TUBA4A, TUBAL3, TUBB, TUBB4B, TWF1, TWSG1, TXN, TXNDC17, TXNL1, TXNRD1, UAP1, UBA1, UBE2D2, UBE2I, UBE2K, UBE2N, UBE2V2, UBFD1, UBR4, UBXN1, UCHL3, UGGT1, UGP2, UROD, USP14, USP5, USP9X, UXS1, VAPB, VASN, VAT1, VBP1, VCAN, VCL, VCP, VEGFA, VLDLR, VPS26A, VPS28, VPS29, VPS35, VPS37B, VTA1, VTN, VWA1, WARS1, WDR1, WDR12, WDR5, WDR77, XPO1, XPOT, XRCC5, XRCC6, XYLT1, XYLT2, YARS1, YBX1, YWHAB, YWHAE, YWHAG, YWHAH, YWHAQ, YWHAZ
